Gene lists read by software from the paper's tables and supplementary files (Rummagene). Names were converted to human gene symbols, whatever the organism studied; row order is not kept.

Genes (11): ALDH4A1 ASPA CA2 CACNA1F DCX KANK1 KCNJ10 MEF2C PTHLH SATB2 USP9X
Column: bbi-suppl.1-2015-021.nxml--ID_GENE
Caption: generated using Cytoscape v3.1.1 package by visualizing all bicor midweight correlations >0.65.34 LncRNA prioritization (**Table 1**)  Prioritized list of ID-associated lncRNA candidates. LncRNAs overlapping pathogenic CNVs are ranked based on maximum correlation with known ID genes. The lncRNA module assignment and correlation of expression to developmental age are also providedALDH4A1PTHLHSATB2DCXKANK1ASPAKCNJ10CACNA1FCA2USP9XMEF2C

Paper: PMC4624004
